Paper: PMC3376488
Source: Rummagene, which extracts columns of genes from supplementary tables. Genes are given as human symbols even where the study used another organism, and not in the table's order.

Column: CDI2012-836485.nxml--TLR
Caption: memory cells as well as the activation status of T cells by TCR signals (**Table 1**)  TLR expression and direct effects on T cells [268, 277, 278, 329, 333]NaiveTLR1TLR2TLR3TLR4TLR5TLR6TLR7TLR8TLR9
Genes (9): TLR1 TLR2 TLR3 TLR4 TLR5 TLR6 TLR7 TLR8 TLR9
